Paper: PMC7176057
Gene lists read by software from the paper's tables and supplementary files (Rummagene). Names were converted to human gene symbols, whatever the organism studied; row order is not kept.

Column: glz042_suppl_supplementary_table_9.xlsx-S_Table_9-Unnamed_10
Caption: most significant tissue type for that expression quantitative trait loci (eQTL) is also shown)—see **Supplementary Table 9**  Click here for additional data file
Genes (10): ATF6B, BAG6, CSNK2B, HLA-DQA1, HLA-DQA2, HLA-DQB1, HLA-DQB2, HLA-DRB1, LY6G5C, PSORS1C1
